Paper: PMC8260145
Source: Rummagene, which extracts columns of genes from supplementary tables. Genes are given as human symbols even where the study used another organism, and not in the table's order.

Column: v1.xml-Table_1-Unnamed_0; v1.xml-Table_2-Unnamed_0
Genes (10): CYP1A2, CYP2A6, CYP2B6, CYP2C19, CYP2C8, CYP2C9, CYP2D6, CYP2E1, CYP3A4, CYP3A5
